Gene lists read by software from the paper's tables and supplementary files (Rummagene). Names were converted to human gene symbols, whatever the organism studied; row order is not kept.

Genes (38): IL1B, CCL24, IQGAP2, MBD4, PRKDC, PTK6, DCXR, ISX, HELB, CLCF1, TBC1D30, SBSPON, SPATA13, OR8G1, IFNB1, SIRT6, GNA11, ALCAM, GNB1, RRBP1, OOEP, DECR1, FYB1, VHL, RUNX2, USP9Y, MYOG, CTSC, FBN1, SPIN1, DLL3, TACR2, PSMA3, SLC27A5, ALOX5AP, PRDX4, GAB1, MUSTN1
Column: pone.0200003.s006.txt--Unnamed_1507

Genes (38): PDE1B, SLC1A2, OR5C1, GIMAP8, MTARC2, FN3K, APEX1, GDF6, ID3, ENG, GNG5, BNIP3, AKAP6, ZC3H12A, RAB28, PRAMEF1, NFE2L2, RAP1A, SLC6A14, OR9G9, GRIN2A, ABL1, HINT1, SECISBP2, SNRNP35, LMO2, C1QTNF12, ATOH8, TSPOAP1, STOX1, GPX1, CPEB4, REL, CTSA, LHX5, H2AB1, CDK3, EED
Column: pone.0200003.s006.txt--Unnamed_1508

Genes (38): STAR, H3C11, ZBTB4, TMEM190, PIGR, NTRK2, RPL37A, PEG3, KLF4, PUS10, ASGR1, LRRK2, ABCA7, MAP2K2, SPRY2, PLK1, AK4, SPDYE1, IRAK1, PCM1, DERA, BAX, FMN2, RPAIN, TBC1D30, BTN2A1, PPP2R5D, AP1G2, CDC20B, OR4K14, PIN1, VSX1, PCDHA2, GK, ABCA1, SLC6A4, POLR2M, NRF1
Column: pone.0200003.s006.txt--Unnamed_1509

Genes (38): SYNDIG1, TIGIT, IKBKB, RAB17, CKB, HRAS, RPTOR, DTYMK, PRKDC, TNIP1, FOXC1, SKIL, FZD8, PRLR, SS18L1, H2BW1, CEP104, GHR, IL7R, DRD3, FOS, ERLIN1, RNF19B, ABHD6, DENND6B, UBL4A, MC5R, TAOK2, NRGN, HPN, GALK1, KHDRBS1, AVPR1B, SRMS, CDC6, S100A4, CYTL1, MEIS2
Column: pone.0200003.s006.txt--Unnamed_1510

Genes (38): ATF4, CHCHD1, TRAPPC4, ESR1, MSX2, PSMC6, TUBA3C, TRIAP1, KIFAP3, COTL1, ZBTB32, POLR2G, PHF21A, UNG, ESR2, GOLGA4, TBC1D21, XCL1, ARRB2, SEZ6, LHCGR, MST1R, SLC52A3, SARS2, SURF1, GP6, F10, DNAH5, ASIC1, MT3, GPHRB, FGFR3, DLG2, RREB1, ACTG1, POLB, IL1RN, CCNB1
Column: pone.0200003.s006.txt--Unnamed_1511

Genes (38): DDX1, HCN1, SNX1, CPPED1, CCL19, HLA-DPB1, INTU, OXTR, SCRT1, ITGB2, CD244, STAT3, RGSL1, TMSB4X, NANOS2, HTR1B, SIGLEC7, SYT6, FGF10, OR2AE1, ATP6AP1, SYTL1, BMP15, BCL9L, KRTAP16-1, PLK5, PSMA4, MMACHC, PDIA2, ATP1A1, GHRL, ARHGEF11, PCDHGA3, AIF1, GCLM, PAK1, ALS2, PTGR2
Column: pone.0200003.s006.txt--Unnamed_1512

Genes (38): HSD17B11, KIF24, SPTAN1, ARHGEF5, SERPINA12, ARHGAP4, WTIP, MTPN, DAG1, NOP58, BRCA1, LIN7B, PYCARD, OR51B6, PDPR, EEFSEC, WWTR1, AMH, GDF2, GPR6, MEF2A, OR1S2, IL13RA2, STK40, SOX9, NUDT19, STAP1, RUVBL1, STX18, IRAK2, IGFBP3, DAPK3, P2RX1, POU2F1, CCR5, UBE2M, LSM14A, MYH14
Column: pone.0200003.s006.txt--Unnamed_1513

Genes (37): MAPK8, HLA-DQB2, SENP2, RAPGEF1, CNPPD1, E2F8, CXCL10, PPP2R5B, CCL3L1, PRKCQ, WWP2, DDAH1, CCNL1, PTH1R, CCNH, LPAR1, CD209, BMP7, P2RY4, PSD2, PRKG1, RIMS2, CSNK1E, GCHFR, SPPL3, ABCB5, AK8, COX7B, EEF1E1, TAS2R8, MSRA, VAMP7, H4C14, INSM1, DNAJA3, MPZ, TNIP2
Column: pone.0200003.s006.txt--Unnamed_1514

Genes (38): SULT1C4, RP1L1, ACSL6, IL33, XRCC5, CTR9, RAB15, SF1, SCNN1D, HDAC8, SLC25A10, CTDSP2, HNRNPM, EDF1, LNX2, S100A4, SFTPA1, NRG3, LTB4R, KRTAP21-1, DHX57, SRPRB, GPR171, PTGS2, ACADM, ADAM8, RANGAP1, FUT6, CNTN2, NCKAP1, DYNLL2, CD46, IL2RG, NPRL2, MRGPRX3, KCNIP2, RAC3, PPP1R15B
Column: pone.0200003.s006.txt--Unnamed_1515

Genes (37): PREB, DPY30, PTTG1IP, ZNF415, ASCC3, MPO, FBLN1, IRF7, PIAS1, AGO2, SHPRH, DDX5, BNIP3, GPR146, EPAS1, PNPLA2, ZNF671, IL27RA, CD86, BRAF, CYP27B1, ADCY7, IL22RA2, ING5, GHR, EIF4E, COL4A1, PIBF1, PARP16, NDUFAF4, SOX8, WHRN, GRM6, MSH3, AIFM1, FBXO7, TRHDE
Column: pone.0200003.s006.txt--Unnamed_1516

Genes (37): GATA3, SLC8A3, SLC8A1, NRBF2, SLC6A4, PAX8, PDXDC1, CAMKK1, TRIM62, ARF4, IFT140, DNAJA1, NBL1, GLUL, BCL2L11, ITGA4, BIRC3, CAMK2D, NDUFA8, UBA7, NDUFS5, MAS1, PKP2, TMSB15A, SMURF1, AMPH, USH1C, UQCC3, OR1L6, SSBP1, TRIM27, PSMC4, OR1D2, SPDYE6, MIF, SH3RF2, OR6N2
Column: pone.0200003.s006.txt--Unnamed_1517

Genes (36): BMPR1A, PLA2G3, MAP3K9, TTC21B, PAQR4, KSR1, PDGFC, LMTK3, CYP39A1, SEMG2, SH3GL1, OR4K13, BCL2L11, PAFAH1B1, KRAS, ZPR1, PROM2, ABL1, LDB2, AKR1C2, POLR3A, GRM2, YAP1, SULT1C2, PRLR, FBXO2, FAP, PAXIP1, AGRN, CLEC6A, AARS2, ANXA6, OSM, OLIG2, NOX1, ROR2
Column: pone.0200003.s006.txt--Unnamed_1518

Genes (35): HNF4A, CCDC47, NR1D1, ENPP2, FBP1, PSMA2, SLC2A9, RFC2, CBFA2T3, HK2, TNFRSF9, ALS2, RAF1, ACR, SCAMP5, EPS8, DUSP3, METTL14, ATP2B4, ECD, FZD4, GRIK4, TIMM44, RAB4A, PGAP2, LRTOMT, TP53I3, CYP26C1, GHRH, TCF21, PSMD14, NEDD8, SHANK2, ACVRL1, DMRT2
Column: pone.0200003.s006.txt--Unnamed_1519

Genes (34): RELT, IRF9, USP12, CD28, FGF2, TADA2B, CS, SLC1A4, PRKAA1, MAP1B, ATOX1, TMCO1, RPS7, MED14, MOB1A, NR3C1, ZNF263, IRAK1, TSPAN18, GOT1, VAPA, PRPS1, OR2S2, THPO, BTN3A2, STK39, RUNX1, OPTN, UBA52, S100A10, CYGB, ATP8A2, PPP2R2C, TRIB1
Column: pone.0200003.s006.txt--Unnamed_1520

Genes (34): LTF, HLA-DRB1, MYOCD, ARL4A, RYR3, ID3, SNAI2, RAP1GDS1, LOC102724197, PPARGC1B, PTCHD3, ANKRD1, F5, MMP24, ALDOA, APOA1, SGPP2, RAI14, ANP32E, PDGFB, TLR2, STAT2, CAMK1D, OR10J4, ATP11B, SRD5A3, CEP170, NTF3, RPS20, TYSND1, CDON, EEF1B2, CBL, ADRB2
Column: pone.0200003.s006.txt--Unnamed_1521

Genes (34): PML, ZMYND10, ONECUT2, OXLD1, C1QTNF3, CILK1, IL23A, PFAS, TRAPPC3, KCNJ5, KIF4B, FOXJ2, TAF11, ENG, BCKDHA, CRY2, CFTR, ACTA1, SPTLC1, TNFSF10, MAD2L2, VAMP3, ZFYVE1, SEMA3F, IFI16, DERL1, CAT, B3GNT7, RND3, FLT3, R3HDM1, PPP1R2, DAXX, STK11
Column: pone.0200003.s006.txt--Unnamed_1522

Genes (33): ZFYVE9, ERBIN, WDR36, ATP1B1, MUC20, HUWE1, IFT54, HAX1, CHRNA4, P2RY1, XBP1, TRAF4, NAPEPLD, SQSTM1, GCNT2, TUBA1C, PLB1, MAP3K13, C2CD2L, MCCC2, GALR3, NCKIPSD, SEC22C, IFT27, MEF2C, NSUN2, ACO1, SSX2IP, OR13H1, ACVR2A, GSDMD, PTPRR, NODAL
Column: pone.0200003.s006.txt--Unnamed_1523

Genes (34): COBL, MAP3K2, LTA, RAB20, C2CD4C, CYTH3, SUPT5H, TIRAP, RHBDF2, HNRNPA2B1, MDH2, CD209, OR52R1, UBE2D1, DCTPP1, MYO5A, RIPK2, PPP2R1A, ERCC8, HCK, MRPS18B, OLA1, NFATC2IP, HERPUD1, H4C2, RAX, NRXN1, POM121, EVL, OR10G4, TYK2, CCL21, SNX33, ARF1
Column: pone.0200003.s006.txt--Unnamed_1524

Genes (33): GABRB2, VRK3, SMPD3, TUBB4B, POU3F4, CGAS, SOCS3, CPT1A, AUP1, PTK7, SMG9, COL14A1, TTC17, PUM2, TYR, TNFRSF21, SMAD4, SLC50A1, FRS2, PRSS12, MRPL20, RARA, ETS1, DUSP2, STIMATE, ZC3H3, AKT3, ROBO1, CD37, PER1, TRNT1, DNAJB9, ZNF174
Column: pone.0200003.s006.txt--Unnamed_1525

Genes (34): AQP4, P2RY6, YME1L1, PIP4K2A, RELN, NFIX, IFT172, MRPS35, PLPP3, OPTN, RAB1A, PAEP, CARTPT, CIMAP2, CSGALNACT2, PITRM1, PINK1, KAT5, LIPM, GPSM1, IL12RB2, NCALD, G6PD, MYLK3, ICE1, FFAR3, POLR3B, CADPS2, ATRAID, NF2, SLC2A5, CHMP6, SKIC8, NR2C2
Column: pone.0200003.s006.txt--Unnamed_1526

Genes (34): MAP4K1, TP53BP1, OVOL2, OR4F6, DYNC1LI1, RASGRP1, FLT1, CACNB1, SLC24A2, OR4K15, TMEM223, PANX2, ARNT, CLIP3, ETNK2, COX4I2, TYMP, STX6, DEFA1, IRF4, DYNC1LI2, GFRA3, SOCS7, PCDHA3, MTSS1, INO80, PLA2G4C, CHN1, TPR, WIPI2, DNMT3B, BCL10, GPM6A, EN2
Column: pone.0200003.s006.txt--Unnamed_1527

Genes (34): PACS2, AGPAT5, STIM1, KPNA6, TDG, NPC1, SELP, PDE8A, TGFB3, DAB2IP, H3C15, TRMT5, ADCY5, BRAT1, USP16, CFAP44, PGRMC1, MTNR1B, IPO5, DDX41, CEMIP, OR11H7, SYK, PAG1, COPB2, SPOCK1, TCEAL3, TLR9, MYL3, EIF2AK2, PTPN23, PRPS1, EPHA1, XPA
Column: pone.0200003.s006.txt--Unnamed_1528

Genes (33): CAVIN2, BRD4, SEC24C, PELP1, TAS1R2, LRP11, CRYM, F2R, TJP2, FRS3, D2HGDH, NR4A3, SH3KBP1, NFIA, MYDGF, ONECUT2, PGAM1, SYT16, SRC, MAPK10, OR2I1, LILRB2, VANGL2, MSRB3, PEX12, PNPLA3, SMAD7, PIK3C3, XRCC6, KYAT3, YWHAE, B4GALT1, KCNC2
Column: pone.0200003.s006.txt--Unnamed_1529

Genes (33): AK4, PFKM, PDIA3, GDF1, PIN4, SHANK3, ZFP36L1, CHI3L1, BCAP31, GDI2, ROR2, SYT17, APLNR, C1QTNF12, STK4, ARHGEF2, CRH, CHGA, DEFB107A, CHRNA7, HSPA1A, OR51F1, SLC7A6OS, NCOA3, IGBP1, ACAN, TNIK, RRS1, ARHGAP44, RGS20, CHRM3, EPB41, GGT6
Column: pone.0200003.s006.txt--Unnamed_1530

Genes (33): SLIRP, CEP68, TACR3, HSPA1L, ULK3, LCA5, ATG4A, KITLG, DCAF6, ARHGAP5, HRC, DISP1, ADRB3, EDAR, PLSCR4, NOS1, TNFSF12, GJB2, BICDL2, ALDH7A1, STING1, ARHGAP35, MEF2C, IGFBP4, UPP2, OR6C74, C5AR1, ALOX12, TAOK1, PEMT, CLIP1, KATNA1, RND2
Column: pone.0200003.s006.txt--Unnamed_1531

Genes (32): ARL6IP5, SCNN1G, EXOC8, IRF1, GRK1, KHDRBS1, CXCR6, PDZD11, HOXB9, TNFRSF11B, CAV1, TFR2, MYO1D, MCM2, ADCYAP1, TRAPPC2, NDUFB6, HDGF, MARK3, BID, UNC5B, PRIMA1, BMAL1, PSMD8, NMUR2, SYT9, ADAP2, CD28, ABI1, WDR62, CLVS1, TAC1
Column: pone.0200003.s006.txt--Unnamed_1532

Genes (33): STAB1, ACTR3, IARS2, ESR1, PTGER4, TLR2, HTRA2, OR13D1, RBM15B, NCAM1, PJVK, KIF4A, GARNL3, PGLYRP2, CASR, RUVBL2, RIMS2, PPP1R3B, LCAT, DDX11, TRADD, FGFR4, SRL, LILRB3, UBTF, RRAD, PBK, MADD, PFKFB4, TOMM20, SPAG17, TAF1, GPS2
Column: pone.0200003.s006.txt--Unnamed_1533

Genes (32): URGCP, ARTN, COL8A1, PLCG1, ME3, GJB3, SLC6A15, PROP1, NUP160, RFX3, EPHA2, CIB1, ANGPT2, SAFB, TRAPPC3L, OR10R2, RFTN2, STRADB, SEMA5A, CLIC4, PARP16, SULT4A1, EIF4E2, NCKIPSD, URB1, OR4S1, FNIP1, CDCA8, NELFE, PRTN3, TBL1Y, IL2RA
Column: pone.0200003.s006.txt--Unnamed_1534

Genes (31): PMAIP1, PADI2, ARF5, LRRK1, TNFRSF14, RBM3, CHST9, INHBA, UGT2B11, TMEM192, AIM2, PABPN1, KCNH4, ZNF681, SOS1, NCS1, TGFA, ADGRL3, PLOD3, RCOR1, GPR55, FAM170B, FSTL1, MAPK1, KCNH3, AP3M1, LGMN, KRTAP5-3, PLK3, SETD7, FOXA1
Column: pone.0200003.s006.txt--Unnamed_1535

Genes (32): RHBDL3, EP300, NR4A3, ABCB7, MDM2, IFNK, NRG3, BCL2, OR5AK2, CTDP1, ACTR2, HTR1E, SOX9, AP3B1, PCDH20, RPS6, MAP1A, DZIP3, THBD, NCK2, SGK3, CHRM5, CUBN, ADRB2, NEUROG3, FGF17, TAB1, CDO1, ARHGEF2, NOD2, LSM4, HDC
Column: pone.0200003.s006.txt--Unnamed_1536

Genes (31): INPP5D, MLH1, ADGRE2, BIRC2, AGK, CHSY1, ABCG2, CTSA, TICAM2, PTPN22, ACVR1C, PLPP3, BRMS1, SH3BP5, OR51I1, GPR82, TLR3, FTSJ3, TAT, PYGO1, DLG2, DPYSL3, SERPINE2, RASA3, BMP6, GLYCTK, GRM3, GAD2, PRPSAP1, PDGFRA, PRKCE
Column: pone.0200003.s006.txt--Unnamed_1537

Genes (31): PDE2A, VASP, TGFB3, PTK2, RIPK1, CEP57L1, TMEM65, TNIK, RPL34, ADAMTS13, SERINC2, CARNS1, PATL1, IKBKE, TEX38, TNIP1, GTSE1, RPL38, UPF3B, E2F5, NELL1, PSME1, ADGRG7, MRE11, NUDT11, RIPPLY2, FLRT3, CD99, ADAD1, MUC5B, ACTG2
Column: pone.0200003.s006.txt--Unnamed_1538

Genes (32): GAS2L1, IL26, MERTK, GHRL, TIRAP, PKD2, EBF3, TPX2, MTOR, NMBR, TBC1D8B, OR2V2, PEX2, OXTR, CLDN18, EYA3, TRIM10, ANGPT1, TRIM32, MRPL37, NOD1, FABP5, KRAS, KIR2DL4, TMEM39A, ACSS3, RPL7A, TTN, EIF2D, LMNTD1, NPR2, RPS6KA1
Column: pone.0200003.s006.txt--Unnamed_1539

Genes (32): POLR2D, TXNDC16, CDC42, ITGA5, CNTNAP1, BPGM, OR5M1, EDEM1, LIPC, DBH, EIF2AK2, SH2D1B, UNC93B1, RGL2, DNAJC6, OPA1, HNRNPF, LIPJ, LY96, ZP2, ABCA1, SPATA18, MEF2C, SGCA, STOML2, ARHGEF28, DAZ1, PTGES2, EYA1, APOBEC3G, NR2C2, CD27
Column: pone.0200003.s006.txt--Unnamed_1540

Genes (30): KCNC2, TEFM, RARA, ADRA2B, FGA, PER1, MTM1, BRAF, LRRK2, EIF5A, PSMB3, TMEM33, SRP19, CRTC2, PCDHB15, FAF2, CRHBP, RNF31, WAPL, OR9Q2, CUX1, FARSB, QDPR, POFUT2, TEF, SFRP4, ANAPC11, BOP1, CAP2, SEMA7A
Column: pone.0200003.s006.txt--Unnamed_1541

Genes (32): PTEN, ATP13A1, NTSR1, OR7D2, MMP24, LIF, ACSM5, FLCN, SAMHD1, DAZ4, AKAP5, CBLN1, XPA, PTPRH, ADGRG3, PSAP, BMP2K, MON1A, ARID5B, GPR161, VRK1, ITGB1BP1, SLC22A9, TRIB1, C2CD4A, SKP1, MBTPS2, FYN, MIER1, ELAPOR1, ANKRD17, ACOD1
Column: pone.0200003.s006.txt--Unnamed_1542

Genes (32): XCR1, ANO6, PPP4R3A, IL9R, DHX40, TUSC2, OR2T33, SAMHD1, RAB3A, ANTXRL, MIA2, KHDRBS1, NOTCH1, ACR, CHEK1, VRK2, DDX6, ETS1, WNT16, SOX11, PXDN, RAB33A, DISC1, XG, NRAS, ADAMTS2, LEP, PIK3R4, DEGS1, TBC1D9, PAGR1, TEK
Column: pone.0200003.s006.txt--Unnamed_1543

Genes (31): NEK3, ADCY6, CARD19, MARK4, IL2RB, SPDYE6, TRIM22, RBPJ, CYB5A, FOLR1, SLC25A30, TKFC, LRP8, TNFAIP1, CD274, TNRC6B, PLCE1, NR2F6, CXCL1, MSX1, EDNRB, ABHD10, NCR1, HMGN5, CDC16, MPP3, PCLO, PSMB10, PRDX3, ATP1A2, NOXA1
Column: pone.0200003.s006.txt--Unnamed_1544

Genes (32): GPR26, ATP1B1, FLRT1, RRM2B, ATG16L1, SPHK1, DRD1, NETO1, NRP1, FARP2, EFNA3, TLR8, FAM170A, SLC17A3, FGF2, USO1, APP, SERPINB9, SLC25A14, STK11, GSTM2, SYT16, SPTBN1, CDK4, TYMS, ACVR2A, F2, KCTD12, PSME3, ADCY6, IFT74, FABP5
Column: pone.0200003.s006.txt--Unnamed_1545

Genes (32): IRAK1, PSME4, OR5B21, CRIPTO, MAP3K1, F3, BCL9, IL37, PTGDR2, KALRN, FURIN, CDC34, RPS9, DOK5, ABRA, BDH2, EXOSC4, SYNJ2BP, RGPD8, RASL10A, IL13, CNTF, MLH3, GRIN2B, HUS1, DDX56, COQ2, COL23A1, GCKR, CHD5, HSP90AA1, TLK2
Column: pone.0200003.s006.txt--Unnamed_1546

Genes (31): ZNF667, CXCL10, RNASEL, ABL2, NEFM, OR6X1, NTSR1, DIRAS2, ESR2, RASL11B, VAV2, POU3F2, CALR, CD36, GHRHR, PTK2, RDH5, MYH9, BGLAP, ZIC2, SUPV3L1, OR10G8, KCTD17, SBNO2, RAB8B, CREB3L1, MRPL17, SSR1, RNF166, DEFB4A, TFG
Column: pone.0200003.s006.txt--Unnamed_1547

Genes (32): RPS8, ZNRF4, SEC61A2, RANBP1, OR5T1, PARVB, PSEN1, AR, TFAM, CD34, ATP7A, TRIM28, GPR68, PTAFR, COX7A2L, NGEF, APOD, FZD1, DCT, SCN5A, LGR4, MYF5, NIPBL, AHRR, CRTAM, TMSB15A, ULK1, HELQ, HSD17B7, REM2, GLRX5, AGXT
Column: pone.0200003.s006.txt--Unnamed_1548

Genes (32): UBC, DNAH17, SNX24, TBPL1, GUCA1A, EXT2, U2AF2, HMGB1, DAB1, OLA1, HMGCS1, KAT2A, PINK1, CCL19, OR2M2, RPTOR, TNFRSF10C, MYH13, CRIP1, GNA13, KIF11, PRLHR, OR2T3, TIMP3, PTGS2, LAT2, ANXA11, PRKD2, AP2A1, RPS6KA6, ZBTB17, FLNB
Column: pone.0200003.s006.txt--Unnamed_1549

Genes (32): PLA2G6, HDAC5, ACVR1C, NCK1, KCNG2, JMJD6, ACTG1, SMAD7, FLVCR1, MAGED1, INPP5D, IL1RAPL2, HAS2, SEMA4D, TMEM237, IFNL3, TELO2, FKBP2, PLA2G1B, ABCA4, IFNA7, NR4A2, ITGAV, UCK2, IL6, NEURL1B, CDO1, COX4I1, PKD1, SEC61A1, ICE2, EGFR
Column: pone.0200003.s006.txt--Unnamed_1550

Genes (32): ITGB5, FGF10, EGR1, ADORA2A, UBE2S, ADA, TNRC6C, BCL2, CDC20, KPNA7, PARK7, ARPC4, ACVR1, PLA2G2A, ZACN, TRPV2, TMPRSS6, RFXANK, CES2, MAP2K5, USP19, MYO9A, CAMK2B, CPLX4, SNX13, CLEC7A, ACKR3, RAD50, SLC35D1, SLC12A7, MAP4K3, MUL1
Column: pone.0200003.s006.txt--Unnamed_1551

Genes (31): PRKACA, IMPDH1, RGCC, YWHAG, VPS16, RHBDD1, FKBP8, PSMA3, TARDBP, OR51E2, S100A7, PLAUR, MCCC2, ZNF292, OR8J2, ITGB3, FOXRED2, PIK3C3, NHEJ1, CAMK1G, BCLAF1, DCTN1, GPER1, TUFM, TSG101, POC5, STXBP1, NUP153, SLC22A24, ENPP2, TMEM100
Column: pone.0200003.s006.txt--Unnamed_1552

Genes (31): NSD2, FPGS, SNAP25, RNF185, ADAM8, MPP3, PPP2R1B, MMP23B, GPR20, COX6A1, RILPL2, TAS2R50, OR1G1, AP1S1, LAMTOR1, SIPA1L3, MED16, CCPG1, SGMS1, ADRB3, TRIM62, GRK4, KRTAP6-3, PIP, GLYCTK, EIF2AK3, RASGRP3, USP36, IL1A, DMTN, FGFR3
Column: pone.0200003.s006.txt--Unnamed_1553

Genes (31): SLC26A11, PDGFRA, CHRNA3, MUC13, BRAF, MINK1, PENK, HSF2, PPP3CC, PTPN5, ADGRG1, RELN, PDK4, ERAP2, PLEKHG1, ATG12, NKX2-3, IRS2, EPHA2, MAK16, PLCG1, HLA-B, PPP1R15A, ADGRA1, NDEL1, PRKCE, TAT, STUB1, SYT13, ETFBKMT, SMAD4
Column: pone.0200003.s006.txt--Unnamed_1554

Genes (32): LCP1, RUVBL1, ABCC8, SOX9, RAB39B, MYO5A, TOR1A, ARFIP2, SHISA8, DPH3, CCL1, CSRP3, CCDC47, IFNL1, ZBTB16, NUAK1, PIM1, GABBR1, SULT1B1, NOD2, CASP8, OR8D2, KIF26B, ATP6V0A1, CNTN4, OR2G2, BARD1, DRD3, TATDN2, SLC25A26, PDE4B, USP16
Column: pone.0200003.s006.txt--Unnamed_1555

Genes (32): SCN3B, TRAPPC6B, GPR84, PAX5, UPP2, SLMAP, FLAD1, MDM2, NOX4, F11R, FASTKD3, NFE2, TPI1, KRT86, LCN1, ECE1, SKIC2, NOD1, CNN3, RAPGEF1, TRIM38, MT3, THEM4, ACAN, ATP2A1, SEMA5A, BMP2, OR11G2, RASSF9, DLG2, MYOCD, DRAXIN
Column: pone.0200003.s006.txt--Unnamed_1556

Genes (32): GDF5, SEC62, ELF1, ANPEP, GRM5, TNFRSF14, MACIR, TMC2, MPC1, CXCR5, ACSL4, SOCS5, SLC8A3, MTR, DAG1, PODNL1, IAH1, TARBP2, MAPK8IP3, MAPK6, NKX3-2, ACTRT2, FHL5, SEC61G, NT5DC4, RASGRF1, HSD17B2, MARK1, OR52W1, PDGFRB, PLEKHG6, AFF2
Column: pone.0200003.s006.txt--Unnamed_1557

Genes (32): FGF20, SYTL4, ARPC5, DDRGK1, CPEB3, RAB11A, NAT14, SRP72, EP300, SLC4A2, NNT, ATP8B3, CDK9, CHRNA9, CRCP, P4HA1, RAB32, ARHGAP6, IFI16, PER1, RPH3AL, CCDC88A, RALB, CRAT, PTK7, RLN2, UBXN2B, GABRA4, SOBP, ABCA7, SLC28A3, HTATIP2
Column: pone.0200003.s006.txt--Unnamed_1558

Genes (32): PFKFB4, ROBO1, RPS24, PROK1, RAB27A, OR9Q1, GRIK2, DNAJC24, RABGEF1, MICU3, TAFA1, TYMP, BMP6, MST1R, RGS9, MOCS1, MILR1, IHH, AVPR2, HAND2, SNX22, TLR7, TIRAP, PGLYRP3, GUCA1A, PRKRA, REEP1, FLOT2, ARF1, EPHA4, CDC42EP1, BMP4
Column: pone.0200003.s006.txt--Unnamed_1559

Genes (32): NUDT9, PLA2G4C, CARHSP1, NUP93, TOLLIP, MAP3K11, RHOH, SMARCB1, PAFAH1B1, COL5A2, NOS2, NTRK2, GSK3B, NHLRC1, NDUFS3, CX3CR1, OR1D5, FKBP1B, CACNB4, MCM9, TSPAN5, TMSB4X, PPRC1, NR0B2, TYW5, DIS3L, APOBEC1, DDIT3, MICU1, ADORA2A, HPS1, FBXW7
Column: pone.0200003.s006.txt--Unnamed_1560

Genes (31): PLCL1, IHO1, PBX1, SPHK1, ANK1, INCA1, IL4R, APC, CAMKK2, PAX2, EHD4, BBS2, RAC3, ERCC2, SLC25A24, TGFBR3, RPS5, KCNAB2, SSPN, ADIPOQ, IGBP1, RAPSN, HLA-DRB4, PSMD1, KDR, ANAPC15, RBBP6, SPAG1, LTF, SAXO4, PRMT6
Column: pone.0200003.s006.txt--Unnamed_1561

Genes (32): MPPE1, GNPAT, PTS, PON2, ERN2, TUBB4A, TIMM50, MARF1, NR2F6, TRIB1, PPP1R12A, USP45, OAS3, DUSP5, CST1, DMC1, SLC5A12, OR2C1, ESRP2, RASL11A, CREB3L2, NF1, VRK2, CHEK2, BMP1, IL18, LBX1, ITGB1BP1, PDIA2, PDE8A, CACNA1B, PTEN
Column: pone.0200003.s006.txt--Unnamed_1562

Genes (31): TINAGL1, TUBB, SETDB1, ERLIN1, OPRL1, NR1H4, CTPS2, RPP30, NR3C1, PSMD12, IQGAP3, ITGB3BP, RNF217, KCNIP1, NSMCE4A, SUPT20H, APP, BCL10, PCDHB6, STXBP3, LPCAT4, TCP1, ERG28, FDX2, GMNN, PDE6G, LIME1, LPAR1, GTPBP4, NR5A2, SMARCC2
Column: pone.0200003.s006.txt--Unnamed_1563

Genes (31): TRIM36, NLGN1, FGF14, ZNF280D, FGF7, ZNF8, DNMT3B, CLTA, RPA3, XAF1, CCNT1, DCTPP1, NOLC1, PDGFC, ABCA12, ADGRD2, AGK, CREG2, MUSK, DDR2, RAG1, TOM1L2, GPA33, FGF4, APOH, CHEK2, CHRM4, SERPINB7, CDK16, OTX2, MLH1
Column: pone.0200003.s006.txt--Unnamed_1564

Genes (32): PLB1, ATF2, MEF2D, INHBC, OR2T27, GTF2H1, CPLX1, B3GNT4, SAA2, NLGN1, P2RX5, BCL6, ADCY6, PALLD, SENP2, FNTA, EXOSC3, AIDA, MAPK14, RAB26, NOTCH1, WNT4, HIF1A, CDKN1C, OPLAH, OR10A2, DDX25, PLSCR1, ODF2, ENO3, BMP8B, GREM1
Column: pone.0200003.s006.txt--Unnamed_1565

Genes (32): CLSTN3, ANKRA2, DNM2, MAP2K6, KIF14, LEP, CDX2, CLEC4M, EIF4EBP1, SOD1, HLA-C, H6PD, SLC25A6, TRIM27, KCNAB2, CAMK2A, NPRL2, ATG4D, HIF1A, CRB1, ACIN1, DHRS3, IL13, PINX1, RHEBL1, RHOT1, HK1, DOCK3, PIK3AP1, DUS3L, CRTC1, PPIF
Column: pone.0200003.s006.txt--Unnamed_1566

Genes (31): IRAK2, TRIM59, ELOVL2, STAT5B, SRGN, SUCLA2, MYC, TSPO, ITGA1, STAMBP, HOXC8, ANXA10, CCT7, CBS, GPR88, ACADM, ESR1, KAT2A, IL17RD, GATA4, SLC16A9, SNX12, PPTC7, ARPP19, TRAM1L1, CXCL11, BSG, NPY5R, GRK2, CARNS1, SREK1
Column: pone.0200003.s006.txt--Unnamed_1567

Genes (31): UPF2, HYCC1, PHB1, MTA1, FZD10, PROCR, PYM1, TBC1D14, GTPBP1, MAPK9, TNIP1, HYAL2, DYNLL1, ADRA1A, AGER, PRKAR2A, RASGRP4, TMEM14C, PPP4R3B, TBX22, OR6J1, ABCF3, MPO, HACE1, STX17, MYL4, STAT1, PARK7, NRBP2, FGF21, RBM8A
Column: pone.0200003.s006.txt--Unnamed_1568

Genes (31): HMGB2, CC2D2A, SV2A, SMYD3, PDK4, DDAH1, CXCL10, GMPR2, OR11A1, PTK6, DSTYK, CDKN1B, ARFGAP1, SLC25A23, PGD, ZSCAN29, KLRC1, EGR1, NCOR2, PSME4, MYH9, CCL3L1, NOS1, ATP6AP2, ACVR1B, TPRN, OR6C68, TGFBR2, RPL37A, MAPK14, NME5
Column: pone.0200003.s006.txt--Unnamed_1569

Genes (30): DNAJC11, MRPL54, GPR88, DEFB105B, TNNT2, CYP4F2, HCRTR1, ADCYAP1R1, ARHGAP28, NUDT1, RREB1, PSMA6, DDR2, PSMD14, PIM1, PLA2G3, PLA2G1B, PROKR2, PLXND1, SMDT1, AHI1, ZHX2, YWHAZ, BLOC1S2, TCEA2, SHH, SYT7, GZMH, FADD, UNC5C
Column: pone.0200003.s006.txt--Unnamed_1570

Genes (31): SLC38A7, AP4M1, CIMAP2, GPCPD1, B3GAT1, DAB2, RABGEF1, CCL19, OR1Q1, ARHGAP21, PLXNA3, KLRC4-KLRK1, NDUFB11, ABCF1, B2M, GIPR, THPO, PIH1D1, LATS1, DNM2, B3GNT2, PIK3R5, PSMD13, NEK1, AKAP12, CD276, GLG1, LPIN3, PTPN22, TOPORS, FSTL3
Column: pone.0200003.s006.txt--Unnamed_1571

Genes (31): ADCY2, BMPR1B, LSM14B, SFRP2, DTNBP1, TSSK2, HDAC6, UCP2, KCNA1, BRAF, NPAS1, OR51T1, OLAH, MX1, CTNNAL1, FAM20C, IFITM2, TIMM9, ARF1, NCOA7, MAP3K5, PPP5C, IL17RC, IGF1R, SH3GLB1, UNG, CNPY2, PDGFB, TXNIP, FGF23, LEP
Column: pone.0200003.s006.txt--Unnamed_1572

Genes (29): GNAT2, FGF9, DHODH, ST6GAL1, NUAK1, NTRK1, DVL1, CPSF1, AHI1, DDRGK1, MYH6, NR1H2, NEDD1, TOP2B, EPM2AIP1, OR1L8, RBL2, OR51T1, PACSIN1, DNAJC10, SLC11A2, IFNA8, AKAP8, DBNDD2, PLEKHA1, SLC37A3, CEL, RPL38, DRD1
Column: pone.0200003.s006.txt--Unnamed_1573

Genes (30): MUC20, NAPRT, EEF2K, PSMF1, LNPK, NAIP, ITGA6, OR6B3, PAXBP1, UQCC1, RTKN2, DHRS7B, HNRNPK, IRS2, PDZD7, OPN1LW, CAMKK2, HLA-DPA1, TAF1A, LIPC, IL26, PDCD6IP, CCNQ, USE1, YBX3, PROK2, CUTA, RAB9B, GSK3B, WARS2
Column: pone.0200003.s006.txt--Unnamed_1574

Genes (28): TTC7B, NPY, HLA-DQA2, SMC3, MIF, AK9, GALR3, SFRP5, HMX2, IFITM3, NEK7, POR, ARHGAP6, CACUL1, GEMIN7, MAP2K6, NAPA, GALE, RHOH, TP53, OR6C68, EIF2D, KCNK2, PAIP1, OMD, DNAJB14, ZSCAN1, MAGEA2
Column: pone.0200003.s006.txt--Unnamed_1575

Genes (29): ATP5MC1, MESD, RXRA, CIDEA, MRPL38, PDE4B, SLC26A9, NPM1, TBC1D3H, ZKSCAN3, BRCA1, EEF1A1, ACD, FCER1G, OR1Q1, SRXN1, CAMK2A, ACAT1, MSR1, OXTR, NFKBIB, SAA1, CCNC, BRK1, AGFG2, OR2T6, ATG4C, RTN4RL2, CBL
Column: pone.0200003.s006.txt--Unnamed_1576

Genes (30): FAM168B, ADGRL2, CCNF, MDFIC, LRP5, GRIN3A, OR2T6, STIL, DQX1, MICALL1, MAPKAPK5, TNFSF13, WNT1, SIVA1, ASPM, SDC4, ETFA, CDCA5, HUS1, ALYREF, CASP3, SOX9, FECH, CYP4F3, TSC1, NLRP12, GHRL, NSUN7, STAT5B, IL31RA
Column: pone.0200003.s006.txt--Unnamed_1577

Genes (30): TRPT1, TAAR9, CITED2, ABL2, HAX1, CCL21, MGMT, ASNS, CAPRIN2, RRN3, MME, GSTM3, ATP5PO, TRIT1, TRIM56, NPFFR1, GRXCR1, CCL24, SH2B3, CD19, NTRK2, TBL1X, ARHGEF11, EIF4E, MYH11, LIN7A, STARD7, PLSCR3, IRS2, GNAT2
Column: pone.0200003.s006.txt--Unnamed_1578

Genes (30): HSPA8, ATM, SMO, ENPP2, SLC22A5, MAFG, SLC30A8, DMAC2L, ERCC2, IL23A, UQCRHL, CHRNG, TNFRSF14, CMTM4, CA1, BMP1, PSMD4, SFRP5, HTR2B, LGR6, FGF21, LMX1A, ETS2, PAX6, OR8K1, RANGRF, NACC2, KDR, BACE1, ALDH18A1
Column: pone.0200003.s006.txt--Unnamed_1579

Genes (30): PIP5K1A, NBPF3, KCNE3, HSPA5, TGFBR3, BAG5, OR6B3, CDH4, SMARCAD1, NEUROD6, RNF168, HS3ST4, COL13A1, MEF2B, KCNJ2, VPS37A, SLC27A1, VAPA, RARS1, PBK, TMEM216, MYOZ1, PBX1, HPN, BLM, GJD3, TRIP12, DDX24, SMCP, HTR1A
Column: pone.0200003.s006.txt--Unnamed_1580

Genes (29): SYTL4, CARTPT, DPYS, MCM3, GPR37L1, CD44, NDRG4, RNF5, ACAP2, HSPD1, RPL8, USP17L2, TFB2M, OXSR1, TMEM39B, OR2F1, FBXW11, ZNF8, DMBT1, NPAS3, MRPS7, CSF2RB, DNM2, IL18, STOML2, NOX4, SYK, IFT57, PTPRJ
Column: pone.0200003.s006.txt--Unnamed_1581

Genes (30): TNPO2, ALDH1L2, AGTR1, ATP6AP1, EDNRA, ALDH3A2, LRRC17, HTR1A, APC, KRT76, GABRB3, PIK3R4, OR10H5, GPX1, NHLH1, ITM2C, ITGB4, SUFU, NOC2L, ATP1A2, PGLYRP1, ADCY9, TAF1L, GABBR1, CCRL2, ELOVL6, PPP4R3B, SLC5A2, PPM1L, DVL2
Column: pone.0200003.s006.txt--Unnamed_1582

Genes (30): CCT7, PCYT2, POLG2, RASSF1, NEU4, SEMA4B, ABR, VRK2, MARVELD3, HHIP, PLSCR1, ADRA2C, CPLANE2, RBPJL, FCGRT, IGFBP4, ENPP1, CNR2, PAX5, OR4C3, COL4A3, RAB15, DROSHA, RNF8, CHRNG, CGAS, ATP6V1G3, CUL9, NSUN5, IRAK3
Column: pone.0200003.s006.txt--Unnamed_1583

Genes (30): MCOLN1, TOPORS, KIF15, STK32B, CPEB1, CA4, PLXNB2, XBP1, FAS, AREG, NLRX1, RPL37A, BBOF1, RAPGEF2, PTK2, ABCD2, USH2A, IDH3A, NKX6-1, ZC3H12A, NOS1AP, MUSK, TOMM22, PKD1, ZC3H3, SPI1, KITLG, PLXNB1, CDK7, ULBP2
Column: pone.0200003.s006.txt--Unnamed_1584

Genes (30): SOCS7, ACAD9, CHMP4C, RAB27A, ZNG1B, CHEK2, GATA6, GPR157, PIK3R2, CRKL, CRH, RUVBL1, ACSL3, AP3M2, NPFFR2, COMMD7, KHNYN, CNOT7, MRPL11, ATP1B1, TIMM9, GABRB3, PPP1CA, MAP3K1, MAPK14, ADCY6, SLC11A1, FGF23, FOXD1, JAK2
Column: pone.0200003.s006.txt--Unnamed_1585

Genes (30): MYH4, MAP3K4, RNF41, CDK5R2, NRK, PTGS2, MMP13, ATL2, CXCL13, RIGI, GMPS, NR1H3, VANGL2, PSEN2, AHI1, RAF1, CPS1, AKAP8, TCEA2, NF2, KIF5A, STS, SIX1, GPN1, SRSF1, CCN2, IL17RE, TBC1D3H, MRPL4, RIPK2
Column: pone.0200003.s006.txt--Unnamed_1586

Genes (29): HSF4, GRPEL1, IL20RB, THY1, AQP1, ARNT, OR11H2, SFPQ, USE1, RRM1, MET, CDK16, MAT1A, NUDT16, SBK2, DNAAF19, RABL2B, TP53, PBX3, RBMS2, HUNK, LHCGR, CCR7, STOM, CTBP2, CHERP, BCL2, CD68, ACKR3
Column: pone.0200003.s006.txt--Unnamed_1587

Genes (29): CALB1, JPH1, YWHAE, MAGED1, MADD, RBMS1, HLA-DOA, INHBA, LARP4B, DCAKD, KIR3DS1, ANO1, GBX2, ATP6V0D1, UBE2I, CCT2, SS18, ADCY3, FERMT2, FANCC, MAGEA3, FASTKD4, PPAT, B3GLCT, VPS37D, PLXNC1, HPDL, UBA52, KIFBP
Column: pone.0200003.s006.txt--Unnamed_1588

Genes (30): OR9K2, COPA, BMP7, NOS3, FMO4, GPATCH4, ZFAND6, SLC8A2, CTNNB1, TLR9, CHID1, HTR4, KCNK4, CHRNA10, MAPK3, FUT8, SERTAD1, YARS2, KRT222, PPP1R36, RFK, MRPL57, KCNK5, TEX15, DDX21, TRPV1, NUFIP1, UHMK1, ARPP19, ZBTB16
Column: pone.0200003.s006.txt--Unnamed_1589

Genes (30): CXCR3, HSD3B7, TXK, OR2T35, ACVR2B, G6PC1, GSK3B, SEMA5B, BNIP3L, RELA, CRHR2, RHOD, UBR2, GGT6, ITGA11, VAPA, DHFR, ADNP, MTIF3, UBE2D3, MC4R, LILRB2, XYLB, IL36R, UQCR10, IL6R, EYA2, PELP1, CCND2, ALDH4A1
Column: pone.0200003.s006.txt--Unnamed_1590

Genes (30): PDE4D, GRID2, ADAR, E2F1, IFI44L, MRPL14, GALR1, USP32, HOXA10, RRAS, PCYT1A, GRIK1, ARL6IP5, EZR, FSHR, RAB15, SULF2, ABCG1, NPC1, VAV2, ATP5MG, SMAD4, MAPK9, DLG2, NEUROD1, NHERF1, AKAP12, SNAI1, OAS1, SEC63
Column: pone.0200003.s006.txt--Unnamed_1591

Genes (30): GPER1, PTPRD, BAG6, RAB8A, MAP2K6, NXN, KCND2, SOX9, TCERG1, RAB28, DEFB103B, LRP4, HUS1, NTN1, CNEP1R1, PRPSAP1, SIRT5, DAB2IP, NFE2L2, PGAP6, HPGDS, NCOA2, PTGER4, VASH1, EIF4G2, HADH, GHR, RECQL, CCND1, GOLGA2
Column: pone.0200003.s006.txt--Unnamed_1592

Genes (30): NCBP2, COX15, GLI3, WDR5, TP53BP2, NAMPT, HAAO, SUPT6H, CSRNP3, OR10G7, PSMC4, SHC1, CLTC, SPAST, MYBPC2, LCK, CARS2, GLRA2, SLC39A4, SLFN5, LSM11, VSIG4, OR52B6, TNIK, TNPO2, APPL1, GRIN1, IFNG, UBE2I, COL10A1
Column: pone.0200003.s006.txt--Unnamed_1593

Genes (29): ID1, PRKAR1A, SRD5A1, ATP6V1A, PGAM1, MMAB, STARD9, RBM5, RASGRP3, PSMB5, MACO1, OSMR, IFNW1, HOXA11, IFT57, YAP1, F2, RSRC1, GNB1, SMARCA4, HOMER2, STING1, SYT2, ANAPC7, CLN3, BMPR2, KCNQ1, WIPI1, OR6Q1
Column: pone.0200003.s006.txt--Unnamed_1594

Genes (29): IDE, ORMDL3, TRDN, COX18, LHB, OR4K5, HCN4, TNK2, PTGFR, ERP29, RET, ZNF703, CCR7, NDUFB8, CDC42BPA, COMT, OTULIN, RAB3GAP2, EPHA5, VRK2, ZNF516, BPGM, NPM1, TOMM7, PTCD1, IL20RA, CPT1C, SCARB1, HMGB1
Column: pone.0200003.s006.txt--Unnamed_1595

Genes (30): TNFRSF4, MAP3K9, TRIM24, CTSH, RPGRIP1L, FRMD6, FER, LEP, TP63, DEFB116, CAND1, SPN, OPN5, SLAMF1, CATSPER4, SH3PXD2A, DND1, GCC1, CALHM1, MSTN, SLC7A8, CTLA4, DMPK, MLC1, BCL2, MTFMT, USF2, PLA2G4E, IL6, RAF1
Column: pone.0200003.s006.txt--Unnamed_1596

Genes (29): APOBEC3F, NIBAN1, JAML, DDIT4, FCN1, GATA2, OR8H3, LHFPL5, ABCA2, CD40, ITGAM, PPARD, BFSP1, FAM161A, BRAF, INHBC, RUNDC3A, SEC24A, COL3A1, APOA5, GNL3L, GYS1, LTBR, C1QTNF2, GNG4, UBB, SLC11A1, NISCH, TDRD7
Column: pone.0200003.s006.txt--Unnamed_1597

Genes (30): ROS1, RHOBTB1, VNN1, H2BC12L, FOXO3, FXYD4, EIF5A, SUMO1, TNNT3, NACC2, COPA, PTCD3, SP140, RACK1, CTSV, TBC1D26, ADAM9, GPAA1, AGMAT, TRIM34, JUP, OR10AG1, ANXA3, STOML2, HOXD8, PRPS1L1, DCTN4, BRD2, PRKAR2B, KIR2DS5
Column: pone.0200003.s006.txt--Unnamed_1598

Genes (30): MARVELD3, RBM45, NLRP5, FARS2, TBC1D4, BAG5, CEACAM6, HES1, OR2A14, ACP5, CACUL1, SS18, POLR3K, TESC, IFNA21, SDF2, PRKAB1, G3BP2, PITX2, OTOG, INSL5, PPARA, VPS37D, OR5H14, PDPN, FST, MAP3K20, ATP2A3, TRPM2, FADS1
Column: pone.0200003.s006.txt--Unnamed_1599

Genes (28): H3C8, KCNE4, TUBGCP6, DDO, CD24, KIF17, CCNT2, SMAD7, CCN1, TERT, PTK2, CSF3, SH3PXD2B, LPAR3, GNB1, RPL34, EPHB1, MRPL43, HJV, NOS1AP, RINT1, APOBEC3F, PSMD3, CEP85, ALDH4A1, PYGL, TSHB, SDK1
Column: pone.0200003.s006.txt--Unnamed_1600

Genes (29): CHEK2, SLC35B2, CDK1, AP3S1, MAP3K1, P2RY12, RIDA, ELL3, CYC1, SGPP1, FUT8, SFN, ATP1B3, SYNJ2BP, RCC1, MDK, RAB28, MT2A, CERS4, FOXM1, CLCN3, FBXO11, CALCOCO2, DDX3X, KIF27, PISD, RBBP8, WNT1, CLTB
Column: pone.0200003.s006.txt--Unnamed_1601

Genes (29): ADCY9, DNAJC10, RHOH, SPTBN1, XPO7, ADGRG4, DEFA3, SUCLG2, UCK1, NCOA3, MRGPRD, AKT2, PLOD2, OR52B6, PDGFA, KMT2A, CLTC, BBS1, NOX1, NVL, CCR8, EBI3, PTH, MRPL47, AVP, DEAF1, MYOC, PAFAH1B1, RPS9
Column: pone.0200003.s006.txt--Unnamed_1602

Genes (29): EDN1, PGAM5, IL18BP, FGF2, NPR3, GGACT, CTIF, PRPSAP1, GCC1, DKK1, FGF18, OR2T8, KNDC1, DNMBP, GPX1, IRF1, ESD, NVL, PRKCI, NLRC4, OPRM1, QTRT1, KIF4A, HERC5, IKZF4, SLC6A4, SART1, OR7C1, GDNF
Column: pone.0200003.s006.txt--Unnamed_1603

Genes (28): FZD5, YIPF1, DLX1, ARHGAP32, TBC1D12, RFK, IRGQ, CKMT1B, CRLF1, RABGEF1, UHRF1, PSTPIP2, RHOA, TBC1D9B, PLAGL1, NDUFB4, ARRB2, MAP3K13, NHERF1, TLR6, OR52P1, PSME2, FBXW11, CTSF, NRCAM, CCK, MED21, WNT7B
Column: pone.0200003.s006.txt--Unnamed_1604

Genes (28): MFSD2A, DUOX1, ADORA1, ZP4, CSF3R, EEF1E1, XYLB, EIF5A, FOXS1, SNAP29, MYO1D, DDRGK1, MAPKAPK3, OR10AC1, BTG2, SP2, RAP1A, HSPA2, PDCL3, DLX3, GNG7, AMOT, FOXP2, CEP85L, CARD9, MYO5C, ABI1, IBTK
Column: pone.0200003.s006.txt--Unnamed_1605

Genes (29): COX19, INSR, RXRG, PBK, DAG1, ILDR1, PRKCZ, MYO6, NKX2-5, ATP5MGL, TAB2, TAP2, FLCN, ABCC1, HDAC3, NGFR, BAG4, GBP1, DERL1, COL1A1, MYO3B, BBC3, NMRK1, TPGS2, ARF5, FGB, SEC24A, KCNAB1, CDC27
Column: pone.0200003.s006.txt--Unnamed_1606

Genes (28): SFR1, LEFTY2, NTRK1, KCNC4, EML1, HEXB, OTOF, PPP1R36, STRADB, ZNF219, SEMA3C, OR8H3, ATP1B1, CXADR, UBE2N, UBQLN1, KIAA1549L, ANXA1, RABEP1, SCARA5, KCND3, GDF9, FSHB, MRPL58, NUDT16, UACA, PIF1, SORBS1
Column: pone.0200003.s006.txt--Unnamed_1607

Genes (28): CD3G, VPS37B, ITGB8, COL18A1, DERL3, GLP1R, CCR1, RNF6, HIPK2, CCR6, CCND2, KLC2, ABCD2, RND2, SESN2, DNER, RUFY3, KCNH5, ZNF18, C1QBP, TEAD4, RAPGEF1, APC2, RAB12, PKLR, ALG14, ITFG2, PROK1
Column: pone.0200003.s006.txt--Unnamed_1608

Paper: PMC6049916 (part 142 of 145)
